Paper: PMC6399881
Gene lists read by software from the paper's tables and supplementary files (Rummagene). Names were converted to human gene symbols, whatever the organism studied; row order is not kept.

Column: 12864_2019_5557_MOESM1_ESM.xlsx-Worksheet-Unnamed_1
Caption: As shown in Table **1**  Table S1. List of genes differentially expressed between the gluteus medius and longissimus dorsi muscles (|FC| > 1.5; q-value< 0.05). (XLSX 18 kb)
Genes (62): PPID SLMAP FAM133B TIAL1 MSS51 NRN1 INPP5F SLC25A33 FKBP1B ZFP92 CUL5 ACTG2 UBR1 SLC37A1 HSPH1 SRGN SELENOH CREBZF MAOB BCHE ULK2 ACKR1 ARX LAMA2 ZNF318 MRC1 C4BPA ITIH4 NR2F1 HNRNPA2B1 HOXA10 AKAP11 PALMD HOXB7 HSD11B1 PSIP1 RDX COPS8 STRBP CHRNA1 NIT1 OXCT1 CSRP3 SLC35F5 CDH3 NT5C2 MAPK9 ORMDL1 DCAF10 FAM219B PRUNE2 FABP3 CCL19 TMEM263 DEFB1 CSPP1 TYROBP TYW3 HAUS1 URI1 FGD4 HOXB6

Column: 12864_2019_5557_MOESM1_ESM.xlsx-Worksheet-Unnamed_2
Caption: As shown in Table **1**  Table S1. List of genes differentially expressed between the gluteus medius and longissimus dorsi muscles (|FC| > 1.5; q-value< 0.05). (XLSX 18 kb)
Genes (67): HAUS1 HSPH1 NIT1 INPP5F NT5C2 CDK6 FAM217B TIAL1 PSIP1 CSRP3 HNRNPA2B1 OXCT1 URI1 FGD4 SLC37A1 CREBZF RDX SRGN FAM219B TBC1D23 MRC1 ACTG2 UBR1 PRKAB2 HOXB7 ACKR1 HOXA10 ULK2 PPP2R5E CSPP1 RPL9 TBX1 PALMD NLK FABP3 SLC35F5 HSD11B1 ZNF326 ARX COA3 PPID SLC25A33 NUDCD1 TYW3 STRBP TYROBP MAPKAPK5 PTBP2 MSS51 SLMAP RCAN2 F13A1 HOXA9 C4BPA NRN1 NR2F1 ITIH4 TMTC4 MAOB TMEM263 SELENOH CCL19 CUL5 DEFB1 ARMCX3 COPS8 ANKRD23

Column: 12864_2019_5557_MOESM6_ESM.docx-0-Gene_Symbol
Caption: an eQTL regulating SCD mRNA expression was unexpected because there are evidences that the rs809125**6**  Table S5. Correlations between the expression of genes regulated by cis-eQTL and the variation of phenotypes determined by QTL co-localizing with the corresponding cis-eQTL (the statistical significance of the correlation is expressed as a P-value between parentheses). (DOCX 19 kb)
Genes (15): LGALS8 WIPF3 GGCT HIF1AN ANXA8 ARMH3 LYST TAF5 AQP1 AK4 FKBP14 BLOC1S2 COX15 FBXW4 KCNIP2

Column: 12864_2019_5557_MOESM8_ESM.xlsx-Hoja1-Unnamed_3
Caption: Additionally, 12 SNPs mapping to the solute carrier family 3**8**  Table S7. Primer sequences used in the amplification of SNPs mapping to candidate genes located within QTL regions associated with fatty acid composition traits. (XLSX 11 kb)
Genes (5): BLOC1S2 SLC38A1 SCD UVRAG SLC38A4
